Paper: PMC12766560
Gene lists read by software from the paper's tables and supplementary files (Rummagene). Names were converted to human gene symbols, whatever the organism studied; row order is not kept.

Column: Supplementary_Data.pdf-0-Target_gene_symbol
Genes (6): DACT1, GAPDH, LEF1, LGR5, MT1G, MT2A
